Paper: PMC13622384
Source: Rummagene, which extracts columns of genes from supplementary tables. Genes are given as human symbols even where the study used another organism, and not in the table's order.

Column: v1.xml-Table_6-The_number_of_gene_identifications
Genes (16): ACBD6, BRWD1, CYP4F11, EIF3K, GLP1R, GRM7, OXSM, RAB33B, RAE1, RBM4, RIMKLB, RPS5, RUNX1, SLC5A1, SPATC1L, VPS13D
